Paper: PMC7908648
Gene lists read by software from the paper's tables and supplementary files (Rummagene). Names were converted to human gene symbols, whatever the organism studied; row order is not kept.

Column: 13073_2021_841_MOESM1_ESM.docx-14-Genes_involved
Caption: SV calls from Lumpy and CNVnator were classified as CNV (CNV = **1**)  Additional file 1. Supplemental Tables and Figures. Collection of supplemental Tables and Figures
Genes (16): CASK CTNNA3 DST FLNC MECP2 MED13L MSN MYO6 NLRP12 PCDH15 PKD2 PLN SPG7 SPIB STRC SYNE1
